Paper: PMC10186977 (part 2 of 3)
Source: Rummagene, which extracts columns of genes from supplementary tables. Genes are given as human symbols even where the study used another organism, and not in the table's order.

Column: mmc3.xlsx-Proteomics-Gene_Symbol
Caption: quantitative data for 546 metabolites and 803 proteins using the TMTpro 16-plex platform (Figure **S2**)  Table S2. The plasma proteomics and metabolomics analyses, related to Figure 2
Genes (718): A1BG A2M A2ML1 ABI3BP ACAN ACE ACTA2 ACTB ACTG2 ACTN1 ACTN4 ACTR3 ACY1 ADA2 ADAMDEC1 ADAMTS13 ADAMTSL2 ADAMTSL4 ADGRF5 ADGRL4 ADH1A ADH1C ADH4 ADIPOQ AFM AGA AGT AHSG AHSP ALAD ALB ALCAM ALDH1A1 ALDOA ALDOB ALDOC AMBP AMY1A ANG ANGPTL3 ANGPTL6 ANPEP ANTXR2 ANXA2 ANXA5 AOC3 AP1B1 APCS APMAP APOA1 APOA2 APOA4 APOA5 APOB APOC1 APOC2 APOC3 APOC4 APOD APOE APOF APOH APOL1 APOM APP ARF3 ARF4 ARHGAP1 ARHGDIB ARPC1B ARPC2 ARPC3 ARPC4 ARPC5 ART3 ASGR2 ATRN AZGP1 B2M B3GNT2 B3GNT8 BASP1 BCHE BID BIN2 BLMH BLVRB BPGM BST1 BTD C1QA C1QB C1QC C1R C1RL C1S C1orf56 C2 C3 C4A C4BPA C4BPB C5 C6 C7 C8A C8B C8G C9 CA1 CA2 CACNA2D1 CADM1 CALD1 CALM3 CALML3 CALML5 CALR CALU CAMP CAP1 CAPN1 CAPZA1 CAPZA2 CAPZB CASP14 CASP3 CAT CAVIN2 CBLN4 CCL14 CCL18 CD109 CD14 CD163 CD248 CD36 CD44 CD58 CD5L CD84 CD93 CD99 CDH1 CDH13 CDH2 CDH5 CDH6 CDHR5 CES1 CETP CFB CFD CFH CFHR1 CFHR2 CFHR3 CFHR4 CFHR5 CFI CFL1 CFP CHGA CHL1 CILP2 CKM CLEC3B CLIC1 CLIC4 CLSTN1 CLU CNDP1 CNN2 CNTN1 COL18A1 COL1A1 COL6A1 COL6A2 COL6A3 COLEC10 COLEC11 COMP CORO1A CORO1C COTL1 CP CPB1 CPB2 CPN1 CPN2 CPQ CREG1 CRELD1 CRHBP CRISP3 CRP CRTAC1 CSF1 CSRP1 CST3 CST6 CSTB CTBS CTSA CTSB CTSD CTSF CTSG CTTN CUTA CYCS DBH DBN1 DCD DDT DHCR24 DPEP2 DPM3 DPP4 DSC1 DSG1 DSG2 DSP DSTN DTD1 ECM1 EFEMP1 EGFR EIF5A EIF5AL1 EMILIN1 ENDOD1 ENG ENO1 ENPEP ENPP2 ENTPD5 ERAP1 ERAP2 ERP44 EXT1 F10 F11 F12 F13A1 F13B F2 F5 F7 F9 FABP5 FAH FAP FBLN1 FBLN5 FBN1 FCGBP FCGR2A FCGR3A FCGR3B FCN2 FCN3 FCRL5 FERMT3 FETUB FGA FGB FGFBP2 FGFR1 FGG FGL1 FGL2 FHL1 FKBP1A FLG FLG2 FLNA FLT4 FN1 FSTL1 FTL FUCA1 FUCA2 GAPDH GBP1 GC GDI1 GGH GLIPR2 GLRX GNPTG GOLIM4 GOLM1 GOT1 GP1BA GP1BB GP5 GPI GPLD1 GPT GPX3 GRN GSN GSR GSS GSTO1 GTF2IRD2 GYPA H2AC20 H6PD HABP2 HBB HBD HBG1 HEG1 HGFAC HLA-A HLA-B HP HPR HPRT1 HPX HRG HRNR HSP90AA1 HSP90B1 HSPA2 HSPA5 HSPA6 HSPA8 HSPG2 HTRA1 HYAL1 HYOU1 ICAM1 ICAM2 ICAM3 ICOSLG IGF1 IGF2 IGF2R IGFALS IGFBP1 IGFBP2 IGFBP3 IGFBP4 IGFBP5 IGFBP6 IGFBP7 IHH IL13RA1 IL1R2 IL1RAP IL6ST ILK INHBC INHBE ISM2 ITGA2 ITGA2B ITGA5 ITGB1 ITGB3 ITIH1 ITIH2 ITIH3 ITIH4 ITLN1 ITM2B JCHAIN JUP KIT KLKB1 KNG1 KRT1 KRT10 KRT14 KRT16 KRT17 KRT2 KRT23 KRT3 KRT31 KRT33B KRT5 KRT6A KRT6B KRT6C KRT72 KRT77 KRT78 KRT80 KRT81 KRT82 KRT9 LAMA2 LAMB1 LAMP1 LASP1 LBP LCAT LCN1 LCN2 LCP1 LDHA LDHB LGALS3 LGALS3BP LGALSL LILRA3 LIMS1 LMAN2 LPA LRG1 LRP1 LRRFIP2 LTBP1 LTBP4 LTF LUM LYVE1 LYZ MADCAM1 MAN1A1 MAN2A1 MANF MAPRE2 MARCO MASP1 MASP2 MB MBL2 MCAM MDH1 MEGF10 MEGF8 MEGF9 MGP MIF MINPP1 MMP2 MMRN1 MMRN2 MPO MRC1 MRC2 MSN MST1 MTPN MYH14 MYH8 MYH9 MYL12B MYL6 MYL9 MYOC NACA NAGPA NAP1L1 NBL1 NCALD NCAM1 NCAM2 NCCRP1 NECTIN1 NEGR1 NENF NEO1 NEXN NME1 NME2 NOTCH1 NOTCH2 NOTCH3 NPC2 NRGN NRP1 NUCB1 OAF OIT3 OLFM1 ORM1 ORM2 OSCAR P4HB PARK7 PARVB PCDH18 PCOLCE PCSK9 PCYOX1 PDAP1 PDIA3 PDIA4 PDIA6 PDLIM1 PEAR1 PEBP1 PEBP4 PECAM1 PEPD PF4 PF4V1 PFN1 PGAM1 PGAM4 PGD PGK1 PGLYRP2 PI16 PIGR PIK3IP1 PIP4K2A PKHD1L1 PKM PLA2G7 PLEK PLG PLS1 PLTP PLXDC2 PNP PODXL PON1 PON3 POSTN POTEJ PPBP PPIA PPIB PPP1CA PRAP1 PRDX1 PRDX2 PRDX5 PRDX6 PRG2 PRG4 PRKCSH PROC PROS1 PROZ PRSS1 PSAP PSG1 PSG3 PSG8 PSG9 PSMA1 PSMA2 PSMA3 PSMA4 PSMA5 PSMA6 PSMA7 PSMB1 PSMB3 PSMB4 PSMB5 PSMB6 PSME1 PTGDS PTPRF PTPRG PTPRJ PTPRM PTPRS PVR PYGL PZP QSOX1 RAB10 RAB11A RAB15 RAB1A RAB27B RAD23A RAD23B RANBP1 RAP1B RARRES2 RBP4 RECK RGCC RNASE1 RNASE4 RNH1 ROBO4 RSU1 RTN4RL2 S100A4 S100A7 S100A8 S100A9 SAA1 SAA2 SAA4 SBSN SDF4 SELENBP1 SELENOF SELENOP SELL SELP SEMA4B SEPTIN2 SERPINA1 SERPINA10 SERPINA11 SERPINA2 SERPINA3 SERPINA4 SERPINA5 SERPINA6 SERPINA7 SERPINB1 SERPINB3 SERPINC1 SERPIND1 SERPINF1 SERPINF2 SERPING1 SFN SFTPB SH3BGRL SH3BGRL3 SHBG SIRPB1 SKP1 SLC38A10 SLC3A2 SLC4A1 SLPI SNAP23 SNCA SNED1 SOD1 SOD2 SOD3 SPARC SPARCL1 SPINK1 SPINK5 SPP1 SPP2 SPTA1 SPTB SRGN SSC5D STC2 STOM SUMO3 SUN3 SUSD5 TAGLN2 TALDO1 TBCA TF TFPI TFRC TG TGFBI TGOLN2 THBS1 THBS4 TIE1 TIMP1 TIMP2 TKT TLN1 TMOD3 TMSB4X TNC TNXB TPI1 TPM1 TPM2 TPM3 TPM4 TRAP1 TREML1 TTR TUBA1A TUBA1B TUBA1C TUBA3D TUBA4A TUBA8 TUBB TUBB1 TUBB2A TUBB4B TXN TYMP UBA52 UBE2L3 UBE2V1 UGP2 UMOD VASN VASP VCAM1 VCL VCP VIM VNN1 VTN VWF WDR1 WDR44 XPNPEP2 YWHAB YWHAE YWHAG YWHAH YWHAQ YWHAZ ZYX

Column: mmc3.xlsx-DEPs_ANOVA-Gene_Symbol
Caption: quantitative data for 546 metabolites and 803 proteins using the TMTpro 16-plex platform (Figure **S2**)  Table S2. The plasma proteomics and metabolomics analyses, related to Figure 2
Genes (395): A2M A2ML1 ACE ACTA2 ACTB ACTN1 ACTR3 ACY1 ADAMTS13 ADAMTSL2 ADH1C ADH4 AHSP ALAD ALB ALDH1A1 ALDOA ALDOB AMBP ANXA5 AP1B1 APCS APOA5 APOB APOC3 ARF3 ARF4 ARHGAP1 ARHGDIB ARPC1B ARPC2 ARPC3 ARPC4 ARPC5 ART3 ASGR2 B3GNT8 BLMH BLVRB BPGM BTD C1QA C1QB C1QC C1RL C1S C2 C3 C5 C6 C7 C8B C9 CA1 CA2 CACNA2D1 CADM1 CALD1 CALM3 CALML3 CALR CALU CAP1 CAPN1 CAPZB CASP3 CAT CAVIN2 CBLN4 CCL14 CCL18 CD248 CD36 CD84 CDH2 CDH6 CES1 CFB CFD CFH CFL1 CFP CLEC3B CLIC1 CLIC4 CLSTN1 CLU CNDP1 CNN2 COL18A1 COL1A1 COL6A2 COMP CORO1A CORO1C COTL1 CPN1 CPN2 CREG1 CRELD1 CRP CSF1 CSRP1 CST3 CST6 CSTB CTBS CTSA CTSF CTSG CTTN CYCS DBH DBN1 DDT DSTN DTD1 EIF5A EIF5AL1 EMILIN1 ENG ENO1 ENTPD5 ERAP1 ERAP2 ERP44 EXT1 F2 F5 F7 F9 FABP5 FAH FBLN5 FCGBP FCGR3A FCN2 FCN3 FCRL5 FERMT3 FETUB FGA FGB FGFBP2 FGG FGL1 FHL1 FKBP1A FLG FSTL1 FUCA1 FUCA2 GBP1 GGH GLRX GOLM1 GOT1 GP1BB GP5 GPI GPT GPX3 GRN GSS GSTO1 GYPA H2AC20 H6PD HABP2 HBB HBD HBG1 HLA-B HP HRNR HSP90AA1 HSP90B1 HSPA2 HSPA5 HSPA6 HSPA8 HTRA1 HYAL1 ICAM1 ICAM3 IGF2R IGFBP1 IGFBP4 IHH IL13RA1 IL6ST ILK INHBE ISM2 ITGA5 ITGB3 ITIH2 ITIH3 ITM2B JCHAIN KIT KRT16 KRT23 KRT3 KRT31 KRT80 KRT81 LAMA2 LCN1 LCP1 LDHA LDHB LGALS3BP LGALSL LILRA3 LIMS1 LMAN2 LRG1 LRRFIP2 LTBP1 LTBP4 MAN1A1 MAN2A1 MAPRE2 MARCO MASP1 MASP2 MB MBL2 MEGF8 MEGF9 MGP MIF MMRN1 MPO MRC1 MSN MTPN MYH14 MYL12B MYL9 NACA NAGPA NAP1L1 NECTIN1 NEO1 NME1 NME2 NPC2 NRGN OAF OIT3 ORM1 ORM2 OSCAR P4HB PARK7 PARVB PCSK9 PDIA3 PDIA4 PDIA6 PDLIM1 PEBP1 PEBP4 PF4 PFN1 PGAM1 PGK1 PI16 PIGR PIP4K2A PLEK PLG PLS1 PLTP PNP PODXL PON1 PPBP PPIA PPIB PPP1CA PRDX1 PRDX2 PRDX5 PRDX6 PRG4 PRKCSH PROS1 PSAP PSG1 PSG3 PSG8 PSG9 PSMA1 PSMA2 PSMA3 PSMA4 PSMA5 PSMA6 PSMA7 PSMB1 PSMB3 PSMB4 PSMB5 PSME1 PTPRF PTPRJ PTPRS PYGL RAB10 RAB11A RAB1A RAD23A RANBP1 RAP1B RGCC RNH1 RSU1 S100A4 S100A7 SAA1 SAA2 SBSN SDF4 SELENBP1 SELP SEMA4B SEPTIN2 SERPINA1 SERPINA10 SERPINA11 SERPINA2 SERPINA7 SERPINB1 SERPINB3 SERPING1 SFN SFTPB SIRPB1 SKP1 SLC38A10 SLC3A2 SLC4A1 SLPI SNED1 SOD1 SPINK5 SPP2 SPTA1 SPTB SRGN SSC5D SUMO3 SUSD5 TAGLN2 TALDO1 TBCA TF TFRC TGFBI TGOLN2 THBS1 TIE1 TIMP1 TLN1 TMOD3 TMSB4X TNC TPM3 TPM4 TRAP1 TUBA1A TUBA1B TUBA1C TUBA8 TUBB TUBB1 TUBB4B UBA52 UBE2L3 UBE2V1 UGP2 VASP VCAM1 VCL VTN WDR1 YWHAB YWHAE YWHAH YWHAQ YWHAZ ZYX

Column: mmc3.xlsx-DEPs_A_vs_PA-Gene_Symbol
Caption: quantitative data for 546 metabolites and 803 proteins using the TMTpro 16-plex platform (Figure **S2**)  Table S2. The plasma proteomics and metabolomics analyses, related to Figure 2
Genes (29): A2M APOC2 APOC4 CAMP CRISP3 FERMT3 FGA FGB FGG MBL2 PEBP4 PF4 PLEK PPIA PRDX6 PSMA1 PSMA4 PSMA5 PSMA6 PSMA7 PSMB1 PSMB3 PSME1 RAP1B SPP2 THBS1 UBE2V1 UGP2 YWHAH

Column: mmc8.xlsx-NKT_cell-gene
Caption: , 51 , 52 , 53 , 54 , 55 (Figures 5B and S5A–S5C; **Table S7**)  Table S7. Cell clusters and signature genes derived from single-cell omics, related to Figure 6
Genes (2188): A1BG ABCA2 ABCB1 ABCC1 ABHD14B ABHD17A ABHD2 ABI3 ABLIM1 ACAA2 ACADVL ACAP2 ACSS1 ACTB ACTG1 ACTN1 ACTN4 ACTR1A ACTR2 ACTR3 ADA ADAM10 ADAM12 ADAM19 ADAM8 ADAP1 ADCY7 ADD1 ADD3 ADGRE5 ADGRG1 ADGRG5 ADK ADPRM ADRB2 ADRM1 ADTRP AFF3 AFF4 AGAP1 AGK AGPAT5 AGTPBP1 AGTRAP AHNAK AHR AIF1 AK5 AKAP13 AKAP17A AKIRIN2 AKNA AKR1C3 AKT1 AKT2 ALDOA ALKBH7 ALOX5AP ALYREF ANAPC11 ANK3 ANKH ANKRD10 ANKRD12 ANKRD13D ANKRD27 ANKRD55 ANP32A ANP32B ANTKMT ANXA1 ANXA2 ANXA2R ANXA4 ANXA5 ANXA6 AOAH AP2A1 AP2M1 AP2S1 AP3M2 APBA2 APBB1 APBB1IP APEX1 APLP2 APMAP APOBEC3C APOBEC3G APOBR APOL6 APP AQP3 ARAP1 ARAP2 AREG ARF1 ARF5 ARF6 ARFGAP3 ARHGAP10 ARHGAP15 ARHGAP25 ARHGAP26 ARHGAP27 ARHGAP30 ARHGAP9 ARHGDIA ARHGDIB ARHGEF3 ARHGEF9 ARID5A ARID5B ARIH2 ARL14EP ARL4A ARL4C ARL5A ARL5B ARL6IP1 ARL6IP5 ARL8A ARMH1 ARPC1B ARPC2 ARPC3 ARPC4 ARPC5 ARPC5L ARRB1 ARRB2 ARRDC2 ARRDC3 ASAH1 ASCL2 ASL ASXL1 ATF4 ATF6B ATF7IP ATF7IP2 ATG2A ATM ATOX1 ATP1A1 ATP1B3 ATP2B1 ATP2B4 ATP5F1B ATP5F1E ATP5IF1 ATP5MC3 ATP5ME ATP5MF ATP5MK ATP5PB ATP6AP1 ATP6V0B ATP6V0C ATP6V0D1 ATP6V0E1 ATP6V0E2 ATP6V1F ATP8A1 ATP8B2 ATP8B4 ATXN1 AURKAIP1 AUTS2 AXIN1 B2M B3GNT2 B3GNT7 B4GALT1 BACH2 BANF1 BATF BAX BAZ2B BBLN BCAP31 BCL11B BCL2 BCL2L1 BCL3 BCL7C BCLAF1 BEX2 BEX3 BEX4 BHLHE40 BIN2 BIRC3 BMAL1 BNIP3 BPTF BRD2 BRD7 BRK1 BSG BST2 BTF3 BTG1 BTG2 BTG3 BTN3A1 BTN3A2 BUD31 BZW1 C11orf21 C11orf98 C12orf57 C12orf75 C18orf32 C1orf162 C1orf174 C1orf21 CALCOCO1 CALCOCO2 CALHM2 CALM1 CALM3 CALR CAMK4 CANX CAP1 CAPG CAPN1 CAPN12 CAPN15 CAPN2 CAPNS1 CAPZA1 CAPZB CARD11 CARD16 CARD19 CARHSP1 CARS1 CASK CASP1 CASP4 CASP8 CAST CAVIN2 CBLB CCDC107 CCDC12 CCDC124 CCDC141 CCDC167 CCDC28B CCDC69 CCDC85B CCDC88B CCDC88C CCL3 CCL4 CCL4L2 CCL5 CCM2 CCND3 CCNDBP1 CCNG2 CCNH CCNI CCNL1 CCPG1 CCR4 CCR6 CCR7 CD151 CD160 CD164 CD2 CD226 CD244 CD247 CD248 CD27 CD28 CD2AP CD2BP2 CD300A CD320 CD38 CD3D CD3E CD3G CD4 CD40LG CD44 CD47 CD48 CD5 CD52 CD53 CD55 CD58 CD6 CD63 CD69 CD7 CD74 CD79A CD79B CD81 CD82 CD83 CD84 CD8A CD8B CD8B2 CD96 CD99 CDC14A CDC25B CDC37 CDC42 CDC42EP3 CDC42SE1 CDHR3 CDK17 CDK2AP2 CDK6 CDK9 CDKN1B CDKN2D CDR2 CEBPB CEBPD CELF2 CEMIP2 CENPK CEP78 CERK CERS4 CERS6 CES1 CFAP36 CFH CFL1 CFLAR CHCHD10 CHCHD2 CHD3 CHD7 CHD9 CHI3L2 CHMP2A CHMP7 CHPT1 CHST11 CHST12 CHST2 CIAO1 CIAO2B CIB1 CIDEB CISD3 CITED2 CITED4 CKLF CLASP1 CLDND1 CLEC11A CLEC2B CLEC2D CLIC1 CLIC3 CLINT1 CLK1 CLSTN3 CLTA CLTC CLU CMC1 CMKLR1 CMTM3 CMTM6 CMTM7 CNBP CNN2 CNPPD1 CNST CNTRL COA3 COL6A2 COLQ COMMD4 COMMD5 COMMD6 COMT COPE COPS9 COPZ1 CORO1A CORO1B COTL1 COX17 COX4I1 COX5A COX5B COX6A1 COX7B COX7C COX8A CPD CPNE1 CPNE2 CPQ CPT1A CRELD2 CREM CRIP1 CRIP2 CRLF3 CRTAM CRTC3 CRYBG1 CSGALNACT1 CSK CSNK1D CSNK1G3 CSNK2B CSRNP1 CST3 CST7 CSTB CTBP1 CTBP2 CTDSP1 CTLA4 CTNNBIP1 CTSA CTSB CTSC CTSD CTSH CTSS CTSW CTSZ CX3CR1 CXCR2 CXCR3 CXCR4 CXCR6 CXXC5 CYB561 CYB561D2 CYB5A CYB5B CYB5R3 CYBA CYBC1 CYC1 CYCS CYFIP2 CYLD CYRIA CYRIB CYTH4 CYTIP DAB2 DAD1 DBI DBN1 DBNL DCAF7 DCP2 DCTN3 DCXR DDAH2 DDIT3 DDIT4 DDOST DDX17 DDX21 DDX39A DDX3X DEF6 DEK DENND10 DENND1B DENND2D DENND5A DERL1 DGKA DGKD DGKQ DGKZ DHRS3 DHRS7 DIAPH1 DIP2A DNAJA1 DNAJB1 DNAJB11 DNAJB6 DNAJC1 DNAJC3 DNAJC8 DNM2 DNPH1 DOK2 DPP4 DRAP1 DSTN DTHD1 DTNBP1 DTX3 DUSP1 DUSP10 DUSP16 DUSP2 DUSP23 DUSP4 DUSP5 DYNC1H1 DYNLL1 DYNLRB1 DYNLT3 DYRK1B EBP ECH1 EDEM3 EEF1A1 EEF1B2 EEF1D EEF1G EEF2 EEIG1 EFHD2 EGR1 EHD1 EHMT1 EID1 EIF2AK2 EIF2S3 EIF3A EIF3E EIF3G EIF3H EIF3L EIF3M EIF4A1 EIF4B EIF4G3 EIF5 EIF5A EIF6 ELK3 ELL2 ELOB ELOVL1 ELOVL5 EMB EMC7 EML4 EMP3 ENC1 ENO1 ENPP4 ENSA EOMES EPB41 EPHA4 EPHB6 EPHX2 EPS15 EPS15L1 EPSTI1 ERBIN ERGIC1 ERLEC1 ERMP1 ERN1 ERP29 ERP44 ESYT2 ETS1 ETV6 EVA1B EVI2B EVL EZR F13A1 F2R F5 FABP5 FAM107B FAM117A FAM177A1 FAM50A FAM53B FAS FASLG FAU FBL FBXO6 FBXW5 FCER1G FCGR3A FCMR FCRL3 FCRL6 FDPS FERMT3 FES FEZ1 FGFBP2 FGL2 FGR FHIP2A FHIT FHL3 FIBP FKBP11 FKBP2 FKBP5 FKBP8 FLNA FLNB FLOT1 FLT3LG FMNL1 FNBP1 FNDC3B FOS FOSB FOSL2 FOXN3 FOXO1 FOXP1 FOXP3 FPGS FTH1 FTL FURIN FUT7 FXYD1 FXYD5 FXYD7 FYB1 FYN FYTTD1 G3BP2 G6PD GAB1 GAB3 GABARAP GABARAPL1 GADD45B GALC GALM GALNT10 GAPDH GAS7 GATA3 GATAD2A GBP2 GBP4 GBP5 GCC2 GCHFR GDI1 GET3 GFOD1 GHITM GIMAP4 GIMAP6 GIMAP7 GK5 GLCCI1 GLIPR1 GLIPR2 GLRX GLTP GLUL GMCL1 GMFG GNAI2 GNAI3 GNB1 GNB2 GNG11 GNG2 GNG5 GNGT2 GNLY GNPTAB GNS GOLGA4 GOLGA7 GOLIM4 GOLM1 GOLPH3 GPAA1 GPATCH8 GPI GPR108 GPR141 GPR155 GPR171 GPR174 GPR183 GPR65 GPRIN3 GPS1 GPSM3 GPX4 GRAMD1A GRAP2 GRK6 GSAP GSE1 GSK3A GSN GSTK1 GSTM2 GSTP1 GTF2I GTF3C1 GUK1 GUSB GYG1 GYPC GZMA GZMB GZMH GZMK GZMM H1-2 H1-3 H1-4 H2AC6 H2AJ H2AZ2 H3-3A H3-3B H3C10 H4C3 HACD1 HAPLN3 HAVCR2 HCLS1 HCST HDDC2 HDGFL3 HEBP2 HEG1 HELZ HENMT1 HERC5 HERPUD1 HERPUD2 HES6 HEXA HIF1A HIGD2A HINT1 HINT2 HIP1 HIPK1 HIPK2 HIVEP2 HLA-A HLA-B HLA-C HLA-DMA HLA-DMB HLA-DPA1 HLA-DPB1 HLA-DQA1 HLA-DQB1 HLA-DRA HLA-DRB1 HLA-DRB5 HLA-E HLA-F HM13 HMGB1 HMGB2 HMGN3 HMGN4 HMOX2 HNRNPA2B1 HNRNPA3 HNRNPAB HNRNPF HNRNPK HNRNPLL HNRNPUL1 HOOK2 HOPX HPGD HSBP1L1 HSH2D HSP90AA1 HSP90AB1 HSP90B1 HSPA5 HSPA8 HSPB1 HVCN1 ICAM1 ICAM2 ICAM3 ICOS ID2 ID3 IDH2 IDI1 IDS IER2 IER3 IER5 IFFO2 IFI16 IFI27L2 IFI35 IFI44L IFI6 IFITM1 IFITM2 IFITM3 IFNG IFNGR1 IFNGR2 IFRD1 IFT25 IGF2R IGFBP4 IGFBP7 IKBKG IKZF1 IKZF2 IKZF3 IL10RA IL12RB1 IL12RB2 IL18 IL18R1 IL18RAP IL2RA IL2RB IL2RG IL32 IL4R IL6R IL6ST IL7R ILK ILKAP IMPDH2 INPP4A INPP4B INPP5D INTS6 IPCEF1 IQGAP1 IQGAP2 IRAG2 IRAK3 IRF1 IRF2BPL IRF7 IRF8 ISG15 ISG20 ITCH ITGA4 ITGA5 ITGA6 ITGAL ITGAM ITGAX ITGB1 ITGB1BP1 ITGB2 ITGB7 ITK ITM2A ITM2B ITM2C ITPKB ITPRIP IVNS1ABP JAK1 JAK2 JAKMIP1 JAKMIP2 JAML JAZF1 JPT1 JUN JUNB JUND KAT6B KCNA3 KCNAB2 KCTD10 KDELR2 KDM5A KDM5B KDM6B KDSR KIAA2013 KIF13B KIF21A KIF5C KIFAP3 KIR2DL1 KIR2DL3 KIR2DL4 KIR3DL1 KIR3DL2 KLF10 KLF13 KLF2 KLF3 KLF6 KLF9 KLHDC4 KLRB1 KLRC1 KLRC2 KLRC3 KLRC4 KLRD1 KLRF1 KLRG1 KMT2E KRAS KRTCAP2 LAG3 LAIR1 LAIR2 LAMP1 LAMTOR1 LAMTOR2 LAMTOR5 LAPTM4A LAPTM5 LASP1 LAT LAT2 LBH LBR LCK LCP1 LDHA LDHB LDLRAD4 LDLRAP1 LEF1 LEPROTL1 LFNG LGALS1 LGALS3 LGALS9 LGALS9C LGR6 LILRB1 LIMD2 LIME1 LIMK1 LIMS1 LINS1 LITAF LLGL2 LMAN2 LMNA LMO4 LNPEP LPAR6 LPCAT1 LPCAT4 LPGAT1 LPP LRIG1 LRP10 LRPAP1 LRRC8A LRRC8C LRRFIP1 LRRN3 LSM5 LSP1 LSR LST1 LTA4H LTB LTBP3 LTBP4 LTK LUC7L3 LY6E LY9 LYAR LYN LYST LYZ M6PR MACF1 MACROH2A1 MAD1L1 MAD2L2 MADD MAF MAF1 MAFF MAL MALT1 MAML2 MAN1A1 MANF MAP1LC3B MAP2K2 MAP2K3 MAP3K1 MAP3K5 MAP3K7CL MAP3K8 MAP4 MAP4K1 MAPK1 MAPKAPK2 MAPRE2 MARCKSL1 MAST4 MATK MBP MCL1 MCOLN2 MCRIP1 MCTP2 MCUB MDFIC ME1 MEAF6 MED15 METRN METRNL MEX3C MFHAS1 MGAT1 MGAT4A MGMT MGRN1 MGST3 MIA2 MIB2 MICOS10 MIDN MIEN1 MIF MIS18BP1 MLC1 MLEC MLLT3 MLLT6 MLXIP MMP23B MOB1A MOB3A MPG MPST MRPL10 MRPL14 MRPL41 MRPS6 MSL3 MSN MT-ATP6 MT-ATP8 MT-CO1 MT-CO2 MT-CO3 MT-CYB MT-ND1 MT-ND2 MT-ND3 MT-ND4 MT-ND4L MT-ND5 MT-ND6 MT1E MT1X MT2A MTFP1 MTPN MTSS1 MVD MX1 MXD4 MXI1 MXRA7 MYADM MYBL1 MYC MYD88 MYDGF MYH9 MYL12A MYL12B MYL6 MYL9 MYO1F MYO1G MYO6 MYO9B MYOM2 MZT2A MZT2B NAA16 NAA38 NAALADL1 NABP1 NACA NAGLU NAP1L1 NAP1L4 NAPA NARF NBEAL2 NBPF15 NCALD NCAM1 NCF1 NCF4 NCK2 NCKAP1L NCOA1 NCOA7 NCOR1 NCOR2 NCR1 NCR3 NDFIP1 NDUFA1 NDUFA12 NDUFA3 NDUFA6 NDUFB10 NDUFB2 NDUFB7 NDUFC1 NDUFS6 NDUFS8 NDUFV1 NECAP2 NEDD8 NEDD9 NEIL1 NELL2 NENF NFAT5 NFATC2 NFATC3 NFIL3 NFKB1 NFKB2 NFKBIA NFKBIB NFKBID NFKBIZ NHERF1 NIBAN1 NICOL1 NIN NINJ1 NKG7 NLRC3 NME2 NME4 NMUR1 NOG NOL7 NOP10 NOP53 NOP58 NOSIP NOTCH1 NPC1 NPDC1 NPM1 NPRL2 NR1D1 NR1D2 NR3C1 NR4A1 NR4A2 NR4A3 NRGN NRIP1 NRROS NSA2 NSD3 NSG1 NSMCE1 NT5C NT5E NUCB1 NUCB2 NUCLEOLIN NUMA1 NXT1 OASL OAZ1 OCIAD2 ODC1 ODF2L OGDH OGFR OGFRL1 OGT OPTN ORAI1 ORAI2 OS9 OSBPL5 OST4 OSTC OSTF1 OTUB1 OTULIN OTULINL OXNAD1 P2RY10 P4HB PABPC1 PABPC4 PAFAH2 PAG1 PALLD PAM PARK7 PARP1 PARP14 PARP15 PARP4 PARP8 PASK PATL2 PAXX PBX4 PBXIP1 PCBP1 PCED1B PCMTD1 PCNX4 PCSK1N PDCD10 PDCD4 PDE3B PDE4A PDE4B PDE4D PDE6G PDE7A PDGFD PDIA3 PDIA4 PDIA6 PDK1 PDLIM1 PDLIM2 PDP1 PEBP1 PECAM1 PELI1 PEPD PER1 PERP PET100 PF4 PFDN5 PFKFB3 PFN1 PGAM1 PGGHG PHACTR2 PHF1 PHPT1 PHTF2 PI16 PIGT PIK3AP1 PIK3IP1 PIK3R1 PIK3R5 PILRB PIM1 PIM2 PIM3 PIN1 PIP4K2A PITPNC1 PJA2 PKIA PKM PKN1 PLA2G6 PLAAT3 PLAAT4 PLAC8 PLAG1 PLCB1 PLCB2 PLCG1 PLCG2 PLCL1 PLCL2 PLEC PLEK PLEKHA1 PLEKHA2 PLEKHB1 PLEKHF1 PLEKHG3 PLK3 PLOD1 PLP2 PLSCR1 PLSCR3 PLXND1 PMAIP1 PNISR PNN PNP PNPLA2 POFUT4 POLR2E POLR2G POLR2K POLR2L POLR3GL POMP POU2F2 PPA1 PPBP PPDPF PPIA PPIB PPM1G PPM1L PPP1CA PPP1CC PPP1R12A PPP1R14B PPP1R15A PPP1R15B PPP1R16B PPP1R18 PPP1R2 PPP2R1A PPP2R2B PPP2R5A PPP2R5C PPP3CA PPP3CC PPP4C PPP5C PPP6R1 PRDM1 PRDX1 PRDX2 PRDX5 PRDX6 PRELID1 PREX1 PRF1 PRKACB PRKAR1A PRKAR2B PRKCA PRKCB PRKCD PRKCH PRKCQ PRMT2 PRMT2IP PRNP PROK2 PRR13 PRR5 PRR5L PRR7 PRSS23 PSAP PSD4 PSENEN PSIP1 PSMA4 PSMA5 PSMA6 PSMA7 PSMB10 PSMB2 PSMB3 PSMB6 PSMB8 PSMB9 PSMC3 PSMC4 PSMD8 PSME1 PSME2 PSTPIP1 PTBP3 PTCH2 PTGDR PTGDS PTGER2 PTGER4 PTGES3 PTK2B PTMS PTP4A2 PTPN12 PTPN18 PTPN2 PTPN22 PTPN4 PTPN6 PTPN7 PTPRA PTPRC PTPRCAP PTPRE PTPRJ PTRHD1 PTTG1 PUF60 PXN PYCARD PYHIN1 PYROXD2 QKI R3HDM4 RAB11FIP1 RAB11FIP5 RAB18 RAB1B RAB24 RAB27A RAB27B RAB29 RAB2A RAB37 RAB3GAP1 RAB5C RAB5IF RAB6A RAB7A RAB8A RAB8B RAB9A RABAC1 RABGAP1L RAC1 RAC2 RACK1 RALBP1 RALGDS RALY RAMP1 RAP1A RAP1B RAP1GAP2 RAP1GDS1 RAP2A RAP2B RAPGEF1 RARA RASA2 RASA3 RASAL3 RASGRP1 RASGRP2 RASSF1 RASSF4 RASSF5 RBBP4 RBCK1 RBM38 RBM39 RBM8A RBMS1 RBX1 RC3H1 RCAN3 RCBTB2 RCSD1 RECQL REEP5 REL RELB RER1 RESF1 RETREG1 RFTN1 RGCC RGS1 RGS10 RGS18 RGS19 RGS2 RGS3 RGS9 RHBDD2 RHBDF2 RHOA RHOB RHOBTB3 RHOC RHOF RHOG RHOH RIC3 RILPL2 RIN3 RIOK3 RIPOR2 RMDN3 RNASEH2B RNASEK RNASET2 RNF125 RNF130 RNF138 RNF149 RNF166 RNF167 RNF181 RNF19A RNF213 RNF214 RNF7 RNPEPL1 RNPS1 RO60 ROCK1 ROMO1 RORA RORC RPA2 RPE RPL10 RPL10A RPL11 RPL12 RPL13 RPL13A RPL14 RPL15 RPL17 RPL18 RPL18A RPL19 RPL21 RPL22 RPL22L1 RPL23 RPL23A RPL24 RPL26 RPL27 RPL27A RPL28 RPL29 RPL3 RPL30 RPL31 RPL32 RPL34 RPL35 RPL35A RPL36 RPL36A RPL37 RPL37A RPL38 RPL39 RPL4 RPL41 RPL5 RPL6 RPL7 RPL7A RPL8 RPL9 RPLP0 RPLP1 RPLP2 RPN1 RPN2 RPS10 RPS11 RPS12 RPS13 RPS14 RPS15 RPS15A RPS16 RPS17 RPS18 RPS19 RPS19BP1 RPS2 RPS20 RPS21 RPS23 RPS24 RPS25 RPS26 RPS27 RPS27A RPS27L RPS28 RPS29 RPS3 RPS3A RPS4X RPS4Y1 RPS5 RPS6 RPS6KA1 RPS6KA3 RPS7 RPS8 RPS9 RPSA RPUSD3 RRAS2 RRBP1 RSL1D1 RSRP1 RSU1 RTF2 RTKN2 RTN4 RUFY3 RUNX2 RUNX3 S100A10 S100A11 S100A4 S100A6 S100A8 S100A9 S100B S100PBP S1PR4 S1PR5 SACM1L SAMD3 SAMD9 SAMD9L SAMHD1 SAMSN1 SAR1A SARAF SASH3 SAT1 SATB1 SBDS SBK1 SCAMP2 SCAND1 SCART1 SCLT1 SCML1 SCML4 SCP2 SDF2 SDF2L1 SDF4 SEC11A SEC11C SEC14L1 SEC61A1 SEC61B SEC61G SELENOK SELENOM SELENOS SELENOT SELENOW SELL SELPLG SEM1 SEPTIN11 SEPTIN6 SEPTIN7 SEPTIN9 SERBP1 SERF2 SERINC5 SERP1 SERPINB1 SERPINB6 SERPINB9 SERTAD3 SESN1 SESN3 SET SETD3 SETD7 SETX SF1 SF3B2 SF3B4 SF3B5 SFT2D1 SFT2D2 SFXN1 SGK1 SGMS1 SGSM3 SGTB SH2D1A SH2D1B SH2D2A SH3BGRL SH3BGRL3 SH3BP1 SH3BP2 SH3BP5 SH3GLB1 SH3KBP1 SH3YL1 SHFL SHISA5 SHKBP1 SHMT2 SIGIRR SIGLEC7 SIK3 SIPA1 SIRPG SIRT2 SIRT7 SIT1 SKAP1 SKAP2 SKIL SLA SLA2 SLAMF1 SLAMF6 SLAMF7 SLBP SLC10A3 SLC12A6 SLC15A4 SLC16A3 SLC20A1 SLC25A11 SLC25A20 SLC25A36 SLC25A39 SLC25A5 SLC25A6 SLC27A3 SLC2A3 SLC2A4RG SLC38A1 SLC38A2 SLC39A10 SLC40A1 SLC44A1 SLC44A2 SLC4A10 SLC4A7 SLC66A3 SLC75A1 SLC7A5 SLC7A6 SLC8B1 SLCO3A1 SLCO4C1 SLFN13 SLFN5 SLTM SMAP2 SMC1A SMCHD1 SMDT1 SMG1 SMIM29 SMS SNAP29 SNRPB SNRPD2 SNRPD3 SNTB2 SNX10 SNX3 SNX5 SNX9 SOCS1 SOCS3 SOD1 SOD2 SORBS3 SORL1 SOS2 SOX4 SP100 SP140 SPARC SPATS2L SPCS2 SPCS3 SPECC1 SPINK2 SPINT2 SPN SPOCK2 SPON2 SPPL2A SPSB3 SPTAN1 SPTBN1 SPTLC2 SPTSSB SQSTM1 SRA1 SREBF1 SRGN SRI SRP14 SRPK2 SRPRA SRSF2 SRSF5 SRSF7 SRSF9 SS18L2 SSBP2 SSBP3 SSBP4 SSH2 SSNA1 SSR3 SSR4 ST13 ST3GAL4 ST8SIA4 STAM STARD10 STARD3NL STAT4 STAT5B STAT6 STING1 STK10 STK17A STK26 STK38 STK39 STMN1 STMN3 STOM STT3B STUB1 STX16 STX4 STX7 STX8 STXBP2 SUB1 SUGP2 SUMO1 SUMO2 SUN2 SUPT16H SUPT4H1 SURF4 SUSD1 SUSD3 SVIP SYAP1 SYK SYNE1 SYNE2 SYNGR1 SYNGR2 SYNRG SYPL1 SYT11 SYTL1 SYTL2 SYTL3 SZRD1 TAB2 TACC1 TACC3 TADA3 TAF10 TAF1D TAF7 TAGAP TAGLN2 TALDO1 TAMALIN TAOK3 TAP1 TAPBP TAPBPL TAX1BP1 TBC1D10C TBC1D4 TBCB TBK1 TBX21 TBXAS1 TC2N TCEA1 TCEA3 TCEAL4 TCF25 TCF7 TCIRG1 TCP11L2 TEC TENT5A TENT5C TES TESC TESPA1 TET2 TEX264 TFDP2 TFEB TFRC TGFB1 TGFBR1 TGFBR2 TGFBR3 TGOLN2 THEM4 THEMIS THEMIS2 THOC3 THRAP3 TIAM1 TIGIT TIMCC TIMM8B TIMP1 TINF2 TIPARP TLE4 TLE5 TLK1 TLN1 TMA7 TMBIM1 TMBIM6 TMCO1 TMED10 TMED2 TMED5 TMED9 TMEM107 TMEM109 TMEM123 TMEM131L TMEM14B TMEM14C TMEM154 TMEM160 TMEM179B TMEM204 TMEM238 TMEM243 TMEM258 TMEM273 TMEM35B TMEM50A TMEM59 TMEM63A TMEM65 TMEM71 TMEM9B TMIGD2 TMOD3 TMSB10 TMSB4X TMX4 TNF TNFAIP3 TNFAIP8 TNFRSF11A TNFRSF14 TNFRSF18 TNFRSF1A TNFRSF1B TNFRSF25 TNFRSF4 TNFSF10 TNFSF12 TNFSF8 TNIP1 TOB1 TOMM20 TOMM5 TOMM7 TOX TP53INP1 TPD52 TPI1 TPM3 TPM4 TPP1 TPR TPST2 TPT1 TRA2B TRABD TRABD2A TRADD TRAF1 TRAF3IP3 TRAF5 TRAK2 TRAM1 TRANK1 TRAPPC1 TRAPPC10 TRAT1 TRIB2 TRIM22 TRIR TRMT112 TRPV2 TSC22D3 TSC22D4 TSEN54 TSHZ2 TSPAN14 TSPAN15 TSPAN2 TSPAN32 TSPAN4 TSPO TSPOAP1 TSPYL2 TTC16 TTC3 TTC38 TTC39C TTC7A TTN TUBA1A TUBA1B TUBA1C TUBA4A TUBB TUBB1 TUBB4B TUT7 TWF2 TXK TXN TXNIP TXNL4A TYROBP UBA52 UBALD2 UBASH3A UBB UBC UBE2E3 UBE2F UBE2I UBE2J1 UBE2L3 UBE2L6 UBE2M UBE2S UBE2V1 UBL3 UBL5 UBN1 UBXN11 UCHL5 UCP2 UFC1 UHMK1 UNC119 UNC13D UNC93B1 UPF3A UPP1 UQCR10 UQCR11 UQCRB UQCRC1 UQCRQ USB1 USP11 USP15 USP28 UTRN UVRAG UXT VAMP5 VAMP8 VASP VAV3 VCL VCP VDAC1 VIM VIPR1 VOPP1 VPS16 VPS26A VPS26B VPS37B VPS4B VSIR VTI1B WAS WDFY1 WDR1 WDR45 WDR74 WDR83OS WHAMM WHRN WIPF1 WNK1 WSB1 XAF1 XBP1 XCL1 XCL2 YARS1 YBX3 YES1 YPEL1 YPEL2 YPEL3 YWHAB YWHAH YWHAQ YWHAZ ZAP70 ZBP1 ZBTB1 ZBTB10 ZBTB16 ZBTB38 ZBTB44 ZBTB7A ZC2HC1A ZC3H12A ZC3H12D ZC3HAV1 ZCCHC17 ZDHHC24 ZEB1 ZEB2 ZFAND3 ZFP36 ZFP36L1 ZFP36L2 ZFYVE28 ZMAT4 ZMIZ1 ZNF10 ZNF101 ZNF207 ZNF22 ZNF276 ZNF296 ZNF331 ZNF428 ZNF600 ZNF683 ZNHIT1 ZNRD2 ZYX
